Paper: PMC10955304
Source: Rummagene, which extracts columns of genes from supplementary tables. Genes are given as human symbols even where the study used another organism, and not in the table's order.

Column: mmc1.docx-0-Genes
Genes (6): CCL24, PLAT, ADGRE1, ALOX15, GAPDH, CCL13
